Paper: PMC11131210
Gene lists read by software from the paper's tables and supplementary files (Rummagene). Names were converted to human gene symbols, whatever the organism studied; row order is not kept.

Column: 12984_2024_1380_MOESM1_ESM.docx-0-Gene_symbol
Genes (6): MTNR1B CRP BDNF MTNR1A NR3C1 ETV6
